Source: Rummagene, which extracts columns of genes from supplementary tables. Genes are given as human symbols even where the study used another organism, and not in the table's order.

Genes (17): ACBD5 AHI1 BFSP1 CDHR1 CEP290 COL2A1 GRM6 HSF4 LRAT LRP5 MERTK MYO7A NPHP3 PCARE PITPNM3 USH2A WFS1
Column: mv-v24-667.nxml--Gene
Caption: 724 genes, 19 were found in 17 genes associated with IRDs according to RetNet (**Table 4**)  Filtering of WES data according to dominant mode of inheritanceACBD5AHI1BFSP1C2orf71CDHR1CEP290COL2A1GRM6HSF4LRATLRP5MERTKMYO7ANPHP3PITPNM3USH2AWFS1

Paper: PMC6197864
